Gene lists read by software from the paper's tables and supplementary files (Rummagene). Names were converted to human gene symbols, whatever the organism studied; row order is not kept.

Genes (8): TOX ACTB CD8B CD8A LAG3 PDCD1 CTLA4 DDX41
Column: v1.xml-Table_1-Gene_Name

Paper: PMC13731769
